Gene lists read by software from the paper's tables and supplementary files (Rummagene). Names were converted to human gene symbols, whatever the organism studied; row order is not kept.

Genes (5): FN1 FGF1 VEGFA MPO IL10
Column: pharmaceuticals-19-00171.nxml-Table_2-Gene

Paper: PMC12845037
